Paper: PMC7859645 (part 1 of 2)
Source: Rummagene, which extracts columns of genes from supplementary tables. Genes are given as human symbols even where the study used another organism, and not in the table's order.

Column: Data_Sheet_1.xlsx-Table_S1-Gene_ID
Caption: List statistically significant genes according to quasi-likelihood F-test for the CRPC  Click here for additional data file
Genes (794): C4orf46, ZNF85, IFIT1, MOSPD2, ANO2, UBALD1, THRB, ZFP64, SRPK2, DISP2, AGAP6, FST, RNF122, SFMBT1, TNNI1, NR4A3, SRL, IP6K1, NCAPG, NUCKS1, HMGCS1, UBE2C, ZNF83, TGIF1, CEBPD, LIN7A, MSH6, ART4, SBNO2, AKR1C1, SASS6, AZIN1, GPRIN1, PITPNC1, KIFC1, ADGRG2, GPX3, GSDMB, LCORL, CLGN, TSPYL2, PIP5K1B, NDC80, MCM6, CDKN3, MED15, BTG2, VBP1, CTNND2, ZFP36, E2F5, COLQ, NAB2, PPP1R1A, FOSL2, NBN, AMT, CSRNP1, BMP8B, ISLR2, CH25H, OAS1, AREG, PEG10, ZNF331, CHMP4C, TMCC3, EMC2, ZBTB41, SCD, KIF15, BCAT1, DERL1, ZNF444, CCNB2, PTK2, ZNF285, DHX9, MAP3K14, HSPA6, ESRP1, PGBD5, ISG15, DLGAP5, MYLK4, PSMC2, TUBB3, HMGB2, CCDC34, STEAP3, ISX, KDM4A, IGSF21, QRICH1, GZMB, JUNB, ADAMTS3, NFATC2, PTPRA, HMGN2, SELE, UPP1, HYPK, HOXB9, RASL10A, COL12A1, ZHX1, HELZ2, SUPT3H, CCDC112, BLZF1, NUF2, AURKB, STMN1, METRNL, LAMA1, SUCO, RMND5A, PLEKHG3, ARID3A, UBQLN2, MAP4K4, PRKCD, SBK1, VMP1, PBK, MCM4, CPNE3, DLL1, GDAP1, GRHL2, RASAL2, NIPSNAP3A, MCOLN3, RYR1, SH3BGR, IER5, CFAP418, ZCWPW1, OASL, TRIM24, LNPK, TNNC1, EGR3, LCAT, PTTG1, RFC2, IFIT2, CORO6, DOCK7, UBE2H, NMNAT2, LIPA, PLA2G5, AGTR1, IL4R, RHOB, POFUT1, NOL12, TRIP10, MYH7B, GSTA1, CHI3L2, SUSD5, SOX18, ANKRD1, POFUT2, FAM110D, ADAMTS4, CRBN, VIT, WASL, IFI44L, RFX6, TMPO, PKMYT1, IL6, ATP6V1H, UBXN2B, CCNB1, MND1, SYT4, PRKAG2, SGO2, DGKG, RALGPS2, RIPPLY3, PRSS27, CEACAM1, MT2A, ZBTB33, VRK1, ANK1, SHB, MEDAG, COL22A1, LXN, PPP1R12C, MSH2, NRXN1, TMEM209, TBC1D2, NR4A2, MX2, UBA3, TRIM38, DCUN1D3, DYNC1LI1, PPP4R2, PPP2R2A, ASPN, ZDHHC2, GPRC5A, SEC22C, KCNJ3, DEPTOR, AR, NEB, DOC2A, TAMALIN, OSBPL6, ZNF787, CA4, LPAR6, KIAA1143, RACGAP1, MX1, UTP23, SLC2A6, USP18, ST6GAL2, CDC37L1, ZNF570, RARRES1, SEZ6L, CALML3, AASDHPPT, PRR11, CCSAP, EVA1C, SLC35B4, STMN3, LCN2, MYOM1, PIK3AP1, TADA1, PISD, PALS2, TMUB2, SLCO4A1, MAD2L1, LCLAT1, KIF20A, CRMP1, KLF10, TUBA1B, DKK1, FGL1, DUSP5, CYP24A1, PBXIP1, LMNB1, ITM2C, TFCP2L1, S100A2, E2F4, STAT1, DNAJC6, KIF11, KAT14, ISM2, TSEN15, VGF, ZNF704, LIF, NBPF1, BRINP1, TCEA1, TTC8, KRT17, DDX60, MYOM2, INTS8, CTHRC1, LENG8, PIMREG, RFX2, STAU2, ARID5A, ADRA1D, MRPS28, SERTAD1, EIF1AX, SAA1, ID1, TRAPPC9, EMP1, RND1, MBOAT2, YWHAZ, ASNS, KIF18A, RIGI, DSCC1, KIF3C, TMEM65, ELOVL6, SOX9, IRF1, SERPINF2, RNF2, TMEM145, WDR27, MGAT3, SLC16A5, NFKBID, DAPK3, ALDH1A1, PER2, CDIP1, PPP1R1B, SYT12, SOX17, FUT4, KIF4A, TCF19, TGM1, SLC29A4, PSMD1, PXK, BARD1, FABP3, HGH1, CREB3L1, TONSL, HSBP1L1, PCDHGA2, RAD18, HRH1, ADAMTS1, SGO1, MT1X, PCDHGA10, ZNF250, PRSS22, WWP1, GAS2L3, G0S2, ZC2HC1A, C1QTNF1, ACTA1, S100A10, ZNF829, RNF207, EIF2AK2, ENO3, SLC9A6, S100A8, PLK4, BPIFB1, PHF14, CHGB, CDKN1A, TOP2A, PYGM, FOSB, SOD3, ZNF569, TNFRSF10D, CYRIA, CCDC126, SNAP25, MIF, OTUD3, CACNA2D3, TCIRG1, LOC400499, RNF39, HBEGF, SCG2, AARSD1, ZFP36L2, AKR1C2, HPSE2, NCOA2, PIGC, MAP2, ARHGAP11A, ADAR, C19orf18, IQANK1, SFRP4, ATAD2, ZNF287, SMC2, RAP1GDS1, CRLF1, PLAA, PSME3IP1, CASP9, GNG7, CCL2, PNMA3, CDC20, RAD54L, PLCH1, TMEM179, SLPI, CENPF, RAD21, APPL1, NT5C3A, IFIH1, ZNF197, ADGRB1, DHX57, ENTREP3, SMG7, RIPK2, ZNF667, KIAA0319, DRD1, MCUR1, KIF14, SYP, TBC1D31, DCLRE1B, TP53INP1, ORC6, PKIB, TPX2, FAM185A, PKIA, CNIH2, TAF9B, TIMELESS, TMTC3, RASSF3, EPHA2, CENPI, DIAPH3, TPD52, BSN, C11orf96, HIC1, OCRL, PRR4, MBTPS2, TBCK, GINS1, DENND2D, RAD54B, ERCC6L, DEPDC1B, ESR2, PCLO, BTBD9, HSPB6, MYH3, ADAMTS9, NCOA6, GK, ZNF329, PPP2R5C, AKR1C3, FCSK, CHD5, AHCYL2, IER5L, ASPHD2, POGK, PRC1, CKAP2L, MAN1C1, ELF3, CNOT7, CDCA8, KCTD6, SKA3, TRNT1, IQGAP3, ARMC1, RNF139, TRIM17, FOCAD, SOCS1, CFAP20DC, FBXL16, NCOA7, PGC, CKMT2, ZNF706, IFI6, TDRKH, SP140L, C8orf33, C3orf38, ZFAND1, SPAG5, GABARAPL1, MAST1, MTDH, MAPK9, MREG, BCL6, ADM5, CENPH, OBSCN, SOX7, DNAJB1, SQLE, MAFK, ESPL1, NUSAP1, ACCS, CTPS2, NUP62CL, EDN2, CCNL1, OSGIN2, RSBN1L, SIGLEC1, KRT14, EPHA6, RAB42, LMNA, HERC6, ERICH1, SPAST, ANKRD34A, MOB3C, TRADD, CD7, TCAP, SCAND3, PTDSS1, CDH3, ZNF30, SPC25, TDP1, TLCD2, CKAP5, PABPC1, SH2D1A, CMPK2, TMEM170B, RMI2, CAMK2N2, LYPD6, CENPA, TMEM229B, FANCC, HRC, NFIL3, MTHFD1L, RAD51, NEK2, SLC46A1, KIF2C, IFI27, TTN, ZNF286A, HAS3, RILPL2, CRISP3, CAPS2, RCOR1, SMARCA1, CENPT, DGAT2, PLK1, CKM, MSR1, CYFIP2, TNFRSF1A, PLA1A, SYK, GADD45B, DAB1, CDCA2, LRRC26, ATF3, KIFAP3, SKA2, HEPACAM2, MEST, BUB1, RABIF, HYLS1, TUSC3, TACC3, BCO2, SERPINA3, RUNDC3A, ARID1A, FAM3C, SLC8B1, GNAI1, S100A1, MASTL, SAMTOR, PCDH8, CMYA5, UHRF1, GHRHR, HCAR2, ZNF568, GRPR, PAK4, FAM221B, NEURL1, RECQL4, BCLAF3, USP6, CDC5L, LRRC75A, CCNA2, MLKL, BUB1B, CST2, ZNF460, GPAT3, KCNQ2, DGAT1, MMP24, ARMC10, GOLGA7B, ERRFI1, MMP11, DEUP1, DDTL, ITPKC, CFB, TMPRSS11E, IL33R, SERPINI1, ERMP1, ACTR8, STAC3, USP2, MUC20, IGF1, TBC1D19, UBR7, APOBEC3B, THSD7B, GATA2, ORM1, SGK2, PI3, STK3, LAMP5, PFKFB3, NR4A1, UBE2W, NHLRC3, RSAD2, CAPN3, BST2, DDX17, PDHB, GLYATL2, VPS37D, CENPL, EML5, CLSTN2, TMEM164, DTD1, MYOZ1, TNFRSF12A, DUSP2, NTN5, PSD, LRRC39, NHSL1, TMEM97, SLC6A17, CCL18, NTF3, AGA, TIPRL, GSTM2, INPP1, OIP5, GRIN2D, THBD, OAS3, EVX1, VIRMA, RPS6KA5, WBP2NL, TERF1, ADCY2, UBE2T, SRRM3, CENPU, ZNF623, RPRM, ITGA7, CREM, ADRA2C, CEBPB, SOX4, ARL6IP1, RBM43, LIN9, ZNF100, ZBTB10, GPD2, ENTPD8, CTLA4, ASPM, TPRG1, BEX1, GRAMD4, WASHC5, ACSL6, RMDN1, KLHL41, RRM1, MYOT, STMN2, CEP97, ZSWIM5, MANEAL, MIDN, RBP4, HDIP1, CLDN1, SLC25A24, PLA2G2A, DNAH2, IER3, PCBP3, MAFF, SLCO5A1, FBXL8, BIRC5, PANK1, CENPO, BDKRB2, CSF3R, WDR76, ZNF92, EEIG2, CACNA1H, STARD3NL, BAG3, HES6, LTF, KCNK15, CD36, THAP5, TRMT2B, PIM3, CASQ1, FOSL1, TEAD4, SH2D2A, ZSCAN5A, TTK, IFIT3, RAD1, SLC10A7, PCNA, ESCO2, APLP1, AVPI1, NRARP, VWCE, SPTB, TMED8, TMX4, RRM2B, NIP7, EML1, TUBGCP6, C6orf62, FJX1, TRIQK, HCN2, MB, RARA, SOCS3, OMD, AURKA, FDPS, LCN6, CXorf38, CCNE2, GJB3, CPS1, BARX2, BCL3

Column: Data_Sheet_1.xlsx-Table_S1-Symbol
Caption: List statistically significant genes according to quasi-likelihood F-test for the CRPC  Click here for additional data file
Genes (794): NUF2, ATAD2, RNF2, MBOAT2, RBP4, BCAT1, RND1, VPS37D, SYP, TEAD4, AURKA, PPP1R1A, NEK2, ZFP36, SLC46A1, POLR2J3, MYH3, SLC29A4, C1QTNF1, GPAT3, GOLGA7B, PLA1A, DLGAP5, EML1, SH2D1A, DNAJB1, CTHRC1, PTTG1, CCNB1, TCF19, CDIP1, RPRM, GRHL2, SAA1, AGTR1, SH2D2A, PSME3IP1, KIF11, PRSS27, PTPRA, BTBD9, RHOB, CACNA2D3, ARMC10, ZNF92, TMEM209, RAD54B, HELZ2, ARID1A, KCNQ2, TNNC1, USP6, ZNF30, HBEGF, NEURL1, SLC25A24, RIPPLY3, MYOZ1, MAP3K14, KRT17, SOX17, AARSD1, GPRIN1, PRR11, ALDH1A1, TMPRSS11E, TNFRSF1A, RAB42, OSGIN2, SMG7, TAF9B, BARX2, EIF1AX, TDRKH, GSTA1, ENO3, HES6, TADA1, MCOLN3, RASAL2, CDC5L, KIF4A, DYNC1LI1, MX2, LXN, SOD2, FJX1, TLCD2, TGIF1, C11orf96, STAC3, TMEM164, DCLRE1B, LMNA, UBE2W, SQLE, UBE2H, HSBP1L1, DAB1, IL4R, THBD, CCDC112, VGF, SUPT3H, PCDHGA10, SERTAD1, NHSL1, BCO2, AURKB, ZNF569, CCNL1, RACGAP1, LCLAT1, UBE2C, MYOT, DLL1, CDCA2, HRH1, MTDH, DNAH2, TNFRSF10D, NUP62CL, BCL3, TUBGCP6, PBK, TRADD, LCN2, RFX2, PLK4, CXorf38, HGH1, SLCO4A1, PXK, CD7, SCG2, CENPU, LNPK, ZFP36L2, PCDH8, NT5C3A, PLA2G5, PEG10, TCEA1, ZNF460, MASTL, CD36, ZFAND1, CRBN, ORC6, IQANK1, DOCK7, TCAP, PYGM, BTG2, MMP24, NBN, ORM1, PTDSS1, ADAMTS3, THSD7B, HAS3, FST, NIPSNAP3A, SCD, TRMT2B, PPP1R1B, SGO1, TMX4, WWP1, IP6K1, GABARAPL1, CENPT, ZNF100, ANK1, RALGPS2, CPS1, ESPL1, AKR1C1, PGBD5, GATA2, COL22A1, FUT4, SELE, RILPL2, MAP4K4, CAMK2N2, TERF1, ISG15, PDHB, RSAD2, FAM110D, SLPI, ESR2, ZBTB33, GADD45B, ZNF197, SRRM3, CTLA4, MAP2, STMN2, PNMA3, GRPR, LIF, FAM3C, POFUT1, EDN2, EPHA2, SERPINI1, CDH3, RFC2, RYR1, LIN9, SEC22C, TPX2, GK, BARD1, CA4, PANK1, ZBTB10, TGM1, OBSCN, KIFAP3, DSCC1, PGC, SKA3, GPRC5A, RARA, MAD2L1, ENTREP3, VIT, CDKN3, PLA2G2A, CEACAM1, SOD3, EML5, RNF139, OCRL, NCAPG, TAMALIN, SMARCA1, MYLK4, NHLRC3, MANEAL, BLZF1, SLC16A5, BMP8B, S100A10, DGAT2, TRIM17, MBTPS2, TPD52, TTK, USP2, HPSE2, GDAP1, ADAMTS9, IRF1, ACTR8, CORO6, NMNAT2, CDCA8, DKK1, CLGN, TRAPPC9, ANO2, ISM2, POGK, TMEM170B, ELF3, ACCS, RASSF3, CFB, CENPF, NRARP, KIF2C, CYRIA, ZSWIM5, MYOM1, HRC, RNF122, ZFP64, AVPI1, HMGN2, KLHL41, TRIQK, CFAP418, TRIM24, GPX3, C19orf18, RECQL4, TNNI1, MSR1, MED15, ZNF329, EPHA6, ZC2HC1A, FOCAD, PIMREG, KIF18A, SOCS1, HERC6, PHF14, SNAP25, MIF, NCOA2, AREG, NIP7, PPP2R2A, WDR27, CLDN1, DUSP2, CFAP20DC, CLSTN2, APPL1, IER5, SP140L, ISLR2, SMC2, CHGB, RMND5A, ATP6V1H, DISP2, TRNT1, TMUB2, CYFIP2, PRC1, CENPI, MEDAG, MCM6, CCNE2, COL12A1, CREB3L1, HIC1, RNF207, MAFK, POFUT2, PIGC, NUSAP1, LCN6, TSPYL2, ZNF331, PISD, FANCC, TMEM97, ZNF623, BCLAF3, LPAR6, TMEM65, ADAMTS4, ZNF829, ZDHHC2, IFIT1, ADAR, UBE2T, KIAA1143, RUNDC3A, TMPO, ERCC6L, SLC10A7, COLQ, GNG7, CEP97, S100A1, GLYATL2, TMCC3, CCSAP, SLC8B1, MB, RCOR1, VIRMA, NOL12, PAK4, AR, RPS6KA5, SASS6, WBP2NL, CHI3L2, AGA, GJB3, CAPN3, CCNB2, MYH7B, PPP2R5C, PBXIP1, ATF3, KLF10, ANKRD34A, FOSL2, EEIG2, PPP4R2, HEPACAM2, SYK, ISX, CACNA1H, STK3, ELOVL6, MRPS28, TSEN15, ART4, KCTD6, TTN, GSTM2, AHCYL2, LRRC39, ESCO2, SLC2A6, NR4A3, MT2A, STEAP3, CHD5, EMC2, SOX18, ACTA1, NFATC2, TOP2A, NR4A2, CTPS2, NAB2, DHX9, CREM, GINS1, SFRP4, SPTB, UPP1, AASDHPPT, LRRC75A, ZNF787, ARL6IP1, MOB3C, ADRA2C, PSMD1, ZSCAN5A, HYLS1, STARD3NL, DEPTOR, JUNB, ARMC1, ZNF287, RARRES1, ZCWPW1, CCL18, SGK2, LTF, ARID3A, MREG, ITM2C, NBPF1, AKR1C2, KDM4A, SOX4, BST2, MUC20, BUB1, E2F4, MAFF, SRPK2, STAU2, LIPA, CMPK2, DGKG, PRKAG2, LENG8, MYOM2, PIK3AP1, ITGA7, WASL, CKAP5, QRICH1, HYPK, DNAJC6, PTK2, ZNF568, ADGRG2, CRMP1, MGAT3, CASP9, RAD18, ESRP1, PCLO, NCOA7, TBC1D19, TCIRG1, FAM185A, PI3, VMP1, BUB1B, ZNF667, UBQLN2, ADCY2, IFI27, MAN1C1, INPP1, LCAT, BPIFB1, CEBPD, EVA1C, RIPK2, TP53INP1, DDX60, CDC37L1, TMEM179, GHRHR, BEX1, SH3BGR, DEUP1, DDTL, KIF15, LCORL, SLCO5A1, SYT4, PLCH1, CH25H, CCL2, PFKFB3, RAD21, CCDC126, CPNE3, C6orf62, MLKL, SUCO, LAMP5, FBXL8, SIGLEC1, NFIL3, ID1, CSRNP1, MAPK9, HSPB6, SYT12, TACC3, OMD, IFI6, NFKBID, DERL1, CHMP4C, PPP1R12C, RFX6, SBNO2, CNOT7, IQGAP3, RMDN1, ZNF83, TMTC3, CNIH2, MEST, SGO2, FOSB, FBXL16, IER3, MMP11, IL6, GZMB, RSBN1L, CEBPB, UBR7, HMGB2, CRLF1, SUSD5, RRM1, EIF2AK2, NCOA6, DDX17, OIP5, TUSC3, SFMBT1, SKA2, CSF3R, ZNF444, PKIA, OTUD3, ERICH1, ENTPD8, SOX7, IL33R, TPRG1, MOSPD2, CCNA2, PRKCD, BCL6, NRXN1, MAST1, DOC2A, MIDN, IGSF21, ADRA1D, FOSL1, RBM43, ASPM, IFIH1, MND1, TTC8, CASQ1, RRM2B, RIGI, FCSK, SEZ6L, FGL1, TUBB3, DHX57, ASNS, SLC6A17, IFIT3, APLP1, MX1, HDIP1, KIFC1, LAMA1, LIN7A, FABP3, SOCS3, PER2, ST6GAL2, E2F5, ZNF286A, SCAND3, INTS8, DENND2D, C3orf38, TRIP10, AGAP6, NEB, BDKRB2, CENPO, BSN, ARID5A, ITPKC, CTNND2, PKIB, G0S2, UBXN2B, VWCE, PSD, AZIN1, HMGCS1, MSH6, STAT1, MTHFD1L, NUCKS1, DIAPH3, TDP1, UBA3, OSBPL6, SHB, IER5L, C4orf46, GNAI1, TFCP2L1, KAT14, STMN3, DGAT1, KCNJ3, CMYA5, PIM3, RASL10A, ASPHD2, OASL, KIF20A, ZNF704, FDPS, USP18, CKM, PRR4, HSPA6, HCN2, ZNF250, TBCK, CST2, ZBTB41, PKMYT1, KIF3C, CKAP2L, PCBP3, RAD51, SERPINA3, PCDHGA2, GSDMB, FAM221B, IFIT2, SOX9, PCNA, YWHAZ, ANKRD1, ADAMTS1, PSMC2, GAS2L3, TNFRSF12A, NTF3, ZNF85, PLAA, CAPS2, TONSL, WDR76, CENPH, S100A8, RAP1GDS1, TIPRL, DUSP5, TMED8, CDKN1A, HOXB9, CRISP3, ZNF706, SRL, STMN1, SERPINF2, METRNL, PRSS22, MCM4, AKR1C3, ACSL6, BAG3, ADM5, SPC25, NR4A1, UHRF1, C8orf33, CALML3, RAD1, MCUR1, KIF14, SPAST, ZHX1, NDC80, GRAMD4, OAS1, RABIF, SBK1, CYP24A1, PABPC1, KCNK15, VRK1, KRT14, SPAG5, RMI2, SLC35B4, DCUN1D3, THRB, AMT, CENPA, WASHC5, DEPDC1B, THAP5, ERRFI1, TMEM145, RAD54L, TRIM38, TIMELESS, LMNB1, NTN5, CCDC34, BIRC5, GPD2, PLK1, GRIN2D, ERMP1, DTD1, ADGRB1, RNF39, LRRC26, SAMTOR, ZNF570, IGF1, S100A2, EVX1, TBC1D2, PIP5K1B, DAPK3, EMP1, TUBA1B, UTP23, EGR3, UBALD1, CENPL, MT1X, MSH2, TMEM229B, HCAR2, LYPD6, KIAA0319, APOBEC3B, CDC20, CKMT2, OAS3, PLEKHG3, VBP1, PITPNC1, SLC9A6, ARHGAP11A, DRD1, BRINP1, ASPN, IFI44L, ZNF285, TBC1D31

Column: Data_Sheet_1.xlsx-Table_S2-Gene_ID
Caption: List statistically significant genes according to quasi-likelihood F-test for the CRPC  Click here for additional data file
Genes (1437): FAM53A, CETP, CMTR2, CERS5, ARMC12, STARD3NL, MEGF9, TTLL12, MPST, NOP56, ECM1, STBD1, TOP3A, SAC3D1, PKHD1L1, CACNA1H, MTX1, KCNA3, ARPP19, APOD, GIMAP6, MAB21L1, STOM, ATL1, CHRAC1, SCAND3, H3C11, TRMT9B, SLC22A1, TMCO1, TRIB2, DMP1, PLK2, NSG1, BORA, GLCCI1, PLAAT3, ACHE, GCLC, RND3, MET, BET1, CERCAM, DNAJC11, CDO1, RAB12, RHEB, SIAH1, FRMD4A, ABCC2, CKB, MAPKAPK2, LGALS3BP, INCENP, GLYCTK, PI15, TNFAIP3, NAAA, TTC39B, SOWAHA, WNT8B, TAF7, SNX14, CENPV, CEP128, TMEM263, PRKX, GXYLT1, DAZAP2, OSBPL8, NTN4, VARS1, MAFB, ITGA10, ARL5B, BCL11B, ID2, FRZB, LRRC8C, PCDH18, PSMA7, ADH6, HGF, FTSJ3, SNX30, ARRDC3, ARG1, FBXO33, STK32C, CBFB, UQCC5, RUNX2, BRI3BP, CCDC15, PCDHGA6, NRIP1, SLC18A2, COPZ1, DNAJC12, BHLHA15, LNX1, VAPA, IL12RB2, DYNC2LI1, CYP2C8, TEX14, HSD17B11, NR2F1, PAM16, NEU3, SYCP2, CCSER2, CD247, DNAJB9, GPHN, POR, EFCAB14, PKD2L2, EPHA5, EDRF1, CPAP, WDFY1, LYVE1, AKAP1, UNC5CL, SIRAL2, EXOC5, TARS2, ST3GAL5, SEMA5B, NEGR1, RPS4X, COQ10B, EPB41L4B, GCNT4, CMC1, CALM2, C1D, FBXO2, A1CF, CACYBP, ATP8B4, TTC3, TP63, ENTPD5, CCDC106, ATP1A3, VEGFA, KIF17, TMTC2, SKAP1, PCDHGB4, MTMR7, CNOT6L, IL13RA1, NFYB, SPMIP3, PYCARD, GRAMD1A, SH3GLB1, STAT1, NOSTRIN, TIGD2, MOB3C, PCDHGB6, ADGRF5, FCHO2, DSTN, LRRC31, SLC67A2, MCOLN3, GSTP1, HCFC2, PID1, PGC, DTX1, AGAP2, SMIM18, FBXO10, PDCD11, PDE4A, PURA, ZNF85, NCOA5, C5, PCED1B, BACE2, DPM1, ALOX15B, BTC, GEM, ITGAV, SLC45A3, SEPTIN10, ACSM5, HIBADH, GAS6, IER5L, RAD54B, SHH, NECAB1, MTCP1, ADAT2, MAGED2, CWF19L2, ADH1B, ARMC3, TXNDC15, NLRC5, H1-0, GABARAP, DDX49, EIF4A1, ANG, ANKUB1, CUEDC1, FAM76A, CORO6, RALGPS2, ODF2L, JKAMP, PAQR3, PCDHGA7, IVD, ZFAND2A, TTLL5, RCN3, KIAA0930, TCF7L1, CP, RCN1, ZNF784, FSCN1, RNF145, PAX1, VTN, COPS8, APOL6, MS4A8, TMEM50B, DCK, WDR43, GABRR2, PPIC, HAL, ZSCAN22, DIPK1B, RNASE4, GET1, ERP27, PSMD10, HOXB2, CCNI, ACTR1B, SNRPA, CDYL, TMEM65, LRRC8B, PAQR4, MRGBP, CDC37L1, CD63, AQP4, TCF12, CD59, RCBTB1, MOV10, KIAA1549L, TCN2, ETS2, NUS1, HPSE, TRIP10, IL10RB, ITM2A, MAN1A1, FLNA, KLK1, PCDHGA10, SLC9A3, KDELR2, PHLPP1, ID1, CHGA, ING1, CLN6, DYRK3, YJEFN3, ABHD13, DACH1, ERO1A, PP2D1, B3GNT2, RFX3, FAT3, YLPM1, ACAA1, CUL3, PPP6C, CHAF1A, NDFIP1, COL5A1, CXXC4, MRPL1, SMCR8, BCKDHA, SMARCC1, PCGF5, SMUG1, NCAM1, ATPAF1, UBTD2, RAB9B, ANGPT2, GPRC5B, RAB26, STARD10, MDC1, CCL4, RALBP1, SLC7A2, H2AC8, RPS19BP1, TSLIG2, FHL2, SEC22C, ARTN, MASP2, SMC1A, COL6A6, CSAD, ARL4C, UXS1, ZNF165, OTULIN, DNAH5, POTEM, NEURL3, CACNB1, ATP8B3, C6orf52, SECISBP2L, DDX10, P4HA2, TGM4, CNIH3, PPP2CA, BMP7, MOB1A, TPST1, SMAD5, COL5A2, E2F7, CHRNA3, ZDHHC8, KCNE4, MOGAT2, RASSF6, PSMC6, CSNK1G3, BMP4, FKBP10, RBM25, CMTM6, FAT1, CCDC142, UBE2B, CCDC112, IFNAR1, KLHL41, YWHAQ, ANXA9, TF, FABP5, KNG1, C7orf25, VCAN, INPP1, ART4, NELFCD, BZW1, CXCL10, CMSS1, MTHFD1L, PCDHB14, DEFB132, FFAR2, TSHZ2, SCOC, PALD1, KCNK17, ZNF579, ITGB1BP1, NFATC4, GBP1, SCG3, DCUN1D4, CLDN4, ZDHHC21, APOBEC3B, PRRT1, LPGAT1, LSR, ZCWPW2, MZT1, DENND4C, TLL1, YDJC, HNRNPA0, AK6, UPF1, EDNRB, CCNE2, SLC6A4, LYSMD2, RAB22A, UMODL1, ERICH6, MYO7A, SKAP2, RGS5, PEX26, HAUS3, NUP54, SIRPA, YY1AP1, IL1A, ADAM32, CCN4, PAIP2, EPC2, CD38, CHSY3, GMFB, KCNJ3, SP7, LPCAT1, RHOBTB1, TMTC4, HPCAL1, PLA2G4C, PAM, ROBO2, TMEM181, PLCL2, CYP4F8, NGF, DMXL1, SLAIN1, TEX30, KNSTRN, CENPF, ZNF8, MARCHF2, CNEP1R1, KIF6, ABCA5, NT5C3A, PLS1, VARS2, ZNF217, EIF1AY, CYB561A3, ADAMTS2, GTF2A2, DFFA, PHTF1, LAMC3, HK2, CPD, LYSMD3, AGPAT2, SCG2, COL2A1, ZNF616, PPA2, SCAMP1, ARB2A, SERPING1, RASD2, ZNF215, SHROOM2, BCHE, LMBRD1, SIM2, TAF1B, TMEM170A, CDKAL1, INSM1, GPER1, ARFGAP1, FAM13A, ZBED5, STPG2, DEDD2, PTBP3, TBPL1, LMF1, DCPH1, MB21D2, MTX3, PTPRO, NDUFB5, CRYZL1, CGREF1, DRAM2, ERVK3-1, CEACAM6, IFI27L2, PRKCA, SNAPIN, BAG3, XPO1, PHEX, MXRA8, EPN1, SMARCA4, ASCC2, ACTR3, ZDBF2, SNX10, TGOLN2, PTPRJ, SOSTDC1, ZBED8, SAMM50, STRA6, SLC66A3, CD101, PARM1, SLC40A1, C22orf39, PCSK1, HSPA1A, PDZK1IP1, CXXC5, IBA57, CYP3A5, NSRP1, USP1, ITFG1, PHYHIPL, PLS3, KIF5B, THOC5, SLC35F5, IBTK, ZNF266, COMMD8, CMPK2, GSTM1, MMP11, E2F6, SUSD2, LGALS4, HSPBAP1, MLLT6, POLD1, FMO5, B3GAT1, MCF2L, SLC6A1, SRSF9, AP4E1, DUSP2, NBEA, PDK4, MFAP2, KLHDC2, THBS2, CDH10, RFK, POLR3H, PRSS12, LSM2, COL11A2, SLC17A4, COL12A1, CRLF1, CAMK2B, TPCN1, GFRA1, IRF1, ORMDL1, LAMA1, MAST4, ALDOA, MAPK9, NRXN3, C3orf70, NXPE3, HLA-E, TMEM50A, ZUP1, HPRT1, UBA6, UBXN10, CDADC1, CCDC28A, ZNF610, ZNF280B, NPC1L1, KLKB1, LGI2, TENT5A, NEK9, LGR6, MATCAP2, ZNF883, DORIP1, SLC7A1, HNRNPUL2, NKD1, NCOR1, FOXO4, MPP1, MGA, ZGLP1, NPTN, ARVCF, THUMPD3, LAMTOR3, SPRED2, MT1G, PRICKLE2, FSD1L, CCDC141, CAPN10, CHMP3, TMEM176A, PLAT, HDGF, DNPEP, UNC50, RGS4, LMTK2, SSBP2, YIPF6, ADAM17, CNOT7, NDRG2, GRB10, B3GALT5, MFSD6, PON1, LONRF3, C3orf62, ATP6V0B, ARL8B, ZDHHC17, CSTF1, PUS7L, TCEA1, ZNF572, NIPSNAP3B, SLC35D1, GLS, QPRT, GNAO1, SGCB, CD6, ASS1, IL1RN, KDM4B, MUC13, PRR13, UBASH3B, SLC10A1, SELENBP1, TEAD1, SNRPG, CYREN, ABLIM1, NIPSNAP3A, MYO15A, CDC23, PLEKHG7, CD99L2, ATP6V1C2, EYA1, INMT, NCS1, PAPSS2, SLC36A4, NCKAP1, WNK4, PTGR1, ANKHD1, MRE11, NAV2, CTSS, MAT2B, DCDC2, C3, ODR4, MAML2, GATM, SERPIND1, BST2, ODF2, SLC30A1, APC, DMGDH, BCL2L14, MTHFD1, ITIH2, PCNP, FGFR2, EPB41L5, SCARB2, PIEZO2, NF2, PCDHGA9, CLOCK, SLC10A5, HPR, SLITRK6, MAPRE2, ZNF26, RCC2, ATP12A, SCGB2B2, C12orf75, SORBS1, PTRH2, LGR4, TECPR1, ERAP1, CAMK1D, USH2A, CMIP, TTLL11, GPR171, WASL, SLC2A13, IFITM10, SLC28A2, COL1A1, ACVR2A, AGFG1, RGS16, GNB1L, TBC1D9B, PPIL3, SPRY2, IFITM5, FERMT1, GNPDA2, VSNL1, ZBTB45, NEBL, CGGBP1, CYSTM1, MEN1, H1-10, LHFPL2, GRWD1, PFDN4, SAFB2, SEC24A, PRR12, PPARGC1A, PTPRE, SVEP1, DLL3, TMEM38B, TRAF5, RAB2A, CORO1C, PHTF2, SNX3, CUBN, ARPC5, CAPZA1, LY75, VIM, MORC3, ECH1, LAMB3, SRRT, CGRRF1, COPZ2, TMED7, VPS35, SGK2, CHLSN, MAX, GIN1, B3GNT3, PRTFDC1, PIK3CA, ENTR1, IBSP, RSBN1L, SEPTIN7, P2RX5, TM7SF2, DIMT1, KLHDC10, TMEM108, RNF139, CSRP2, PHF10, PTH1R, FAM3D, PSMB4, CLPB, HABP2, HMGN1, UTS2B, SUB1, LRP1B, MARCHF6, UBE2W, ANKHD1-EIF4EBP3, VAC14, MSMO1, CBFA2T3, CD302, HGD, METTL5, STX16, CD200, CNPY2, PSD3, COPS4, MALL, RUVBL1, SVIP, SLC9A5, GRAMD2B, C1orf210, GINM1, EIF4E3, ICAM2, RCAN2, SERTAD1, VAPB, FUT2, MIER1, CES3, PER2, TAP1, MYL12B, HAPSTR1, APOF, IFT25, PTGES3, PCDH19, MYORG, UMAD1, MIP, BNIP3L, H2AZ1, ABCA13, RCHY1, IRGQ, ZFP14, SNCAIP, HELB, CLU, SERPINA1, CMPK1, SCN5A, SLC22A16, ABRACL, PIN4, KIF2A, GAS2L1, ASPSCR1, EIF4E, CCDC183, IGLL5, IHO1, PIGF, ABCC5, EFHC2, ZNF485, CXCL2, SLC39A8, ALDOB, HSPA1B, PI4K2B, SNX13, COL13A1, UBE2F, SLC25A45, ANKMY2, NFU1, PRELID3A, NT5DC2, CDH11, PTPRZ1, OGFOD3, ERCC6, UBE2D3, SPINK5, HERC5, AACS, PLXNC1, IFNGR1, LDLRAD2, BLOC1S1, SF3A2, TUBB2B, ERVW-1, DYRK2, RNF14, SUMO2, FGFR1, HPD, SMCO3, CYP2E1, TTR, CNIH1, ARFIP1, DUSP1, SLC9D1, YPEL5, EML2, SYNC, HPN, LOC124904411, POTEC, CCL22, MTHFS, GSTZ1, CIB2, ZNF256, EMB, PIGK, MORN2, KPNA3, TXNDC9, ZNF580, CYP3A4, PGR, TMEM158, EVI5, PGK1, ALG6, RTL5, PRG4, TBC1D3L, OBI1, RASA1, ITIH6, ACE, XKR9, FOXJ3, YES1, ETNK1, CXCL9, H3C1, NAA40, DPF1, CYLD, MYO19, C2, SNRNP27, KLB, SF3A1, GBP4, LDB3, DHRS9, GCDH, PKD1L3, PTCH1, IFI27L1, CCDC86, SH3GL2, ST6GAL1, WIF1, KCTD16, WARS1, GXYLT2, PLSCR1, GDF15, NOL4, APLP1, IL6ST, PCGF1, PCDHGA4, C1orf226, RBP1, NOLC1, SOAT1, CLIC4, ZFYVE26, JADE2, BCAS4, MRC2, CHD4, ANXA4, CPB2, SUMO1, SLC38A2, ABLIM2, SUCLA2, ATRNL1, TMEM141, SEMA6B, C15orf61, FGD6, SEC22B, ANGPTL3, HLA-B, RYR2, ADAM23, SPDYE21, FAM171B, FRK, PGGT1B, C5orf15, PPP1R3C, SLFNL1, MTSS1, CLN5, ADARB2, HSPB1, TGFBR3, TMEM255B, RASL10B, FGF14, SHC3, PON2, HPX, PRKAR1A, NXPH3, AOX1, HHEX, AKR7A3, PHLPP2, PDIK1L, ARHGAP5, NIPA2, ZNF586, KAZALD1, UBE2D2, NTRK3, PRTG, KCTD4, HES6, GRIN2B, PLK5, SUGT1, GALNT5, CFAP52, SARDH, CEACAM1, ETAA1, CREG1, COL4A4, GRIA3, PCDHGB3, INAFM1, TAF15, ZNF892, PBX1, H3-3B, CLDN3, MRPL53, MIER3, USE1, ASL, SLC26A7, ERBIN, MFSD8, RSL24D1, MAPK7, BCL10, U2AF2, OPHN1, RNF2, CDKN2B, EYA4, TFDP1, PTGER3, CFL2, BCAS2, SFXN1, HEXB, UBE2V2, ATP2C2, CLIC5, ST6GALNAC1, RTF2, POGLUT2, SCGN, VBP1, GFPT1, DGAT2, HOOK1, BHMT2, PSD, RAP1B, ACADVL, RUVBL2, FN1, GSTK1, SIX1, STARD8, ALB, RUNX1T1, CXADR, KLK15, ALDH1L2, INSC, LAPTM4A, SPRYD7, RHOB, PIPOX, COXFA4L2, GPLD1, FXYD3, HECA, MAOB, ZPR1, OLR1, PER1, VGLL3, EPCAM, SULT1B1, EMG1, RNFT1, PPP1R10, CRHBP, HEXA, TGFB2, VIL1, ASXL3, PFDN1, GPATCH4, ZCCHC10, GRHL3, HMGCS1, ERICH1, NUDT17, PCDHGA8, HDAC5, PGAP4, BCAT2, COCH, TMEM70, GAS2, TMED1, PNKD, GPAT3, PFAS, SMAP1, RASGEF1A, ISG20, PMAIP1, GHITM, MYC, ARHGAP12, LDHD, F11R, ARMH4, GPR153, PRSS35, PHACTR3, SRD5A1, TM9SF3, SLC16A7, CKAP2, NOX1, NAT1, CETN3, CDC42SE2, LRRIQ4, DIABLO, LRRIQ1, MIA2, TEX9, LPCAT4, PCDHGB7, CWC25, ARL6, TBX2, GRIK1, FAABTP, MEAF6, PCBP2, BMP5, P4HA1, MMGT1, AHRR, SH3RF3, FZD10, CDC50A, TGDS, GLB1L, SUCO, RBP4, SCO1, CFH, CCDC78, MMP14, FBXW7, OSR1, DRC2, GADD45B, ADGRG2, DSC3, NDUFS4, LPIN2, DNER, TMEM59, ZNF362, ABHD3, SVIL, KRR1, RSPO3, ARRDC2, SV2B, LRIF1, AMIGO2, IFNGR2, TTC9C, COL1A2, IMPG2, KCNJ9, FNDC5, TMEM74B, SEPTIN11, FRMD3, SKP2, ANKRD13B, SLC44A1, UGP2, STARD4, PGRMC2, SCN1B, TMEM182, ENPP5, HOXA5, APOL4, RAP1GDS1, PTP4A1, TBX15, HIPK3, GPRIN3, TFR2, ITPRID2, PSMB9, PPARG, TMPRSS4, SLC10A3, PINX1, STRN3, IGF2BP3, ARHGEF7, MICALL2, MDH1, CCND1, INAFM2, SOX11, TMBIM4, ERVH48-1, HIGD1A, NXF1, NALF2, ZC3H4, JAZF1, PCDHGC5, CCNG1, ZSCAN12, GPR37L1, ZNF175, MUC3A, ZNF70, JAM3, CALD1, OSBPL2, PWWP2A, DSCAM, GBE1, ZNF850, KCNJ14, ZNF587, ACACA, IPMK, CCDC71L, CDH2, FAM174B, ROCK2, RAB40B, SHBG, MT1F, ZNF547, PSENEN, LYNX1, TWNK, L3MBTL4, OSTC, TRIM28, GPR180, PSMA6, PICK1, HOMER2, PCDHGB5, KIFC1, UHMK1, CCZ1B, AMBP, ADGRF1, AGT, PRPF19, VCF1, LIMK2, OAZ1, ANK2, CYP4X1, PIGU, REG4, SFT2D2, ENTREP3, PSMA2, AXL, ALK, NPTX1, PPP4R3B, COL22A1, SSR1, HPSE2, GARIN5A, NAB1, KBTBD11, HOXB5, NFAT5, SMYD3, NOP14, SKIDA1, APOM, DNAH11, ARMC6, ZC3H7B, CTNNA3, AP3S1, SLC8A3, SLC13A5, ZDHHC2, RBM27, ADCY10, CALB1, FAM110C, PRKD3, BAIAP2L1, DNAJB1, CUL2, MREG, SLC39A14, SLC3A1, UPK1A, ILKAP, NKD2, RAB3C, MBIP, NUCLEOLIN, GBP2, JAKMIP2, SS18L1, RNASEH2B, RPE, HEPACAM2, EIF3A, DLEU7, DDX19B, COL25A1, GNL2, CYSLTR1, ADGRL3, CFI, KIF18B, IGF2, PABPC4, LSM6, LOC122539214, RASSF10, PSMA5, TSTD2, HSPA6, ZNF320, KIAA1586, CCDC158, HELQ, TENM3, EPHB1, MRNIP, USP12, PIF1, CLIC2, CISD2, VNN1, ZNF587B, CYP27B1, ZFP28, CREG2, LEAP2, ZNF552, RYR3, ZNF682, GNAS, CASD1, ENPP4, ADCY1, UTP14A, PHOSPHO1, SYT9, ZNRF1, TFF3, VAMP5, PLP1, ATF7-NPFF, KCTD15, RCOR2, GLB1, SELENOT, F2, TIMP4, HPGDS, TMED6, ZNF530, SLC5A3, GLI3, TMEM61, SPRYD3, B2M, PCDHGA3, DAXX, UBLCP1, DRAM1, FNDC1, TNFAIP2, DPY30, FUZ
